Paper: PMC9795613
Source: Rummagene, which extracts columns of genes from supplementary tables. Genes are given as human symbols even where the study used another organism, and not in the table's order.

Column: 12864_2022_Article_9080.nxml--ALT
Caption: The Manhattan plot of AST showed obvious signals on chromosome **1**  The top 10 single nucleotide polymorphisms (SNPs) identified in genome-wide association studies for the enzyme traits blood parametersTLOC113844826SPOPSLC30A7LOC110351494LOC101797811ABL1LOC113844094SLC26A5LOC110351724GLOC113842353-USP25LOC106016319LDLRAD4ABCB7CAPZA2MALRD1PRSS12LOC106017391LOC113844332NUP214KAT7CAB2TRAP1
Genes (13): ABCB7, ABL1, CAPZA2, KAT7, LDLRAD4, MALRD1, NUP214, PRSS12, SLC26A5, SLC30A7, SPOP, TBXT, TRAP1

Column: 12864_2022_9080_MOESM7_ESM.xlsx-Sheet1-Unnamed_4
Caption: considered as candidate gene. Moreover, the genes located within the high-LD region (r2 > 0.**4**)  Additional file 7: Table S4. Candidate genes for enrichment analysis. The putative candidate genes, including the genes annotated on potential candidate SNPs (top 10) and genes located in the genomic region (r2 > 0.4 and -log10(P) < 4). A total of 85 unique potential candidate genes were identified for KEGG enrichment analysis
Genes (17): ABCB7, ABL1, ATP2C1, CAPZA2, CTXN1, KAT7, LDLRAD4, MALRD1, NUP214, PCDH11X, PRSS12, SHANK3, SLC26A5, SLC30A7, SPOP, TMEM108, TRAP1

Column: 12864_2022_9080_MOESM7_ESM.xlsx-Sheet1-Unnamed_5
Genes (15): ASTE1, CPLX1, DIAPH2, DIPK2B, FAM117A, IL1RAPL2, KLHL4, METTL14, MKLN1, NEXMIF, NME6, NTNG2, NXPH3, RELN, TFEC

Column: 12864_2022_9080_MOESM7_ESM.xlsx-Sheet1-Unnamed_6
Genes (14): ARSA, ATRX, GNE, KDM6A, MED27, NDST4, NEK11, NGFR, NRK, PCDH11X, PMPCB, PODXL, SLC35B1, TES

Column: 12864_2022_9080_MOESM7_ESM.xlsx-Sheet1-Unnamed_7
Genes (12): ARMC10, ARSJ, ATP7A, CAV2, FUNDC1, MPP3, RADX, RAPGEF1, RBM17, SPOP, TMEM108, TRIM14

Column: 12864_2022_9080_MOESM7_ESM.xlsx-Sheet1-Unnamed_8
Genes (12): CAMK2D, CFAP97D1, EFHC2, FBXL13, FGF16, MET, NXPH3, PFKFB3, PIK3R4, PRRT1B, RNF128, RNF38

Column: 12864_2022_9080_MOESM7_ESM.xlsx-Sheet1-Unnamed_9
Genes (8): ALG13, ANK2, LNPEP, LRRC17, NGFR, ST7, TBC1D8B, UCK1

Column: 12864_2022_9080_MOESM7_ESM.xlsx-Sheet1-Unnamed_10
Genes (7): DCX, FAM185A, GPR50, LIX1, MPP3, PASD1, PLPP7

Column: 12864_2022_9080_MOESM7_ESM.xlsx-Sheet1-Unnamed_11
Genes (7): DUSP3, FAM78A, FGL2, HMGB3, PAK3, RGMB, VMA21
